Source: Rummagene, which extracts columns of genes from supplementary tables. Genes are given as human symbols even where the study used another organism, and not in the table's order.

Genes (5): CASP8 COL9A1 FAT1 NOTCH1 TP53
Column: pone.0210901.s001.docx-0-
Caption: Table 2 and **S1 Table**  Association of genetic variants with the risk of oral cancer.(DOCX)  Click here for additional data file

Paper: PMC6338366
